Paper: PMC12005187
Source: Rummagene, which extracts columns of genes from supplementary tables. Genes are given as human symbols even where the study used another organism, and not in the table's order.

Column: peerj-13-19239-s003.docx-1-STARD5
Genes (37): AKIP1, BTN3A2, CASP4, CTSC, DDX60L, DHRS2, DTX3L, EIF2AK2, ERP44, FBXO6, HLA-F, IFI44, IFIT5, IFITM1, IL12RB2, LCAT, LRPAP1, LRRC47, LY6E, LY6K, LYPD1, NLRP1, NTF4, OTOF, PARP14, PML, RIGI, SLC8A2, SP110, STAT1, TOR2A, TRIM22, TYMP, USF1, USP18, ZBTB48, ZNF787

Column: peerj-13-19239-s003.docx-1-HLA-B
Genes (36): CARD16, CASP7, CD47, CIMAP1B, CLN8, DAGLB, DNAJC8, GBP1, GIPR, GNPTG, H2AC14, IFIH1, IFIT2, IFNGR1, IFNGR2, IFNK, KYNU, MAN1B1, MOV10, NAGS, NIPSNAP3A, NMI, NPY4R, OASL, PARP10, PARP9, PSME2, SAMD9L, SP100, STAT2, TLR3, TM2D2, TMEM229B, TRIM69, UBE2L6, ZNF707

Column: peerj-13-19239-s003.docx-1-FBXL6
Genes (35): ADAR, C20orf141, CCNP, CMPK2, FAM111A, FBXL8, GATA5, GBP3, GNLY, GPR39, GSDMD, HLA-G, HSPB9, IFI27, IFIT3, IRF3, ISG15, ISG20, KLHDC7B, MAD2L2, MTHFSD, MX2, NABP1, OAS2, OAS3, OGFR, RNF213, SHFL, SMCO2, STOML1, TAP2, TRIM21, TRIM5, WDR25, ZNFX1

Column: peerj-13-19239-s003.docx-1-RSAD2
Genes (33): APOL4, ARFGAP1, BATF2, BST2, BTN3A1, CCM2, CXCL11, CYP27B1, EPHA8, GPN2, HARS2, HLA-A, HLA-E, IFIT1, IRF7, KIAA2013, LAMP3, LCE5A, LMF2, MLKL, NLRC5, NT5C3A, NT5DC2, OAS1, PEX14, PHF11, PSMB8, RAG1, SAR1A, SERTAD3, SLC25A28, SLC66A1, TFAP2B

Column: peerj-13-19239-s003.docx-1-HELZ2
Genes (36): ABCC11, AIM2, B2M, BTN3A3, CASP1, CXCL10, DDX60, DHX58, FETUB, FJX1, HERC6, HLA-C, IFI27L1, IFI44L, KIF12, LGALS3BP, LIN37, MCUB, MIIP, MVP, PAIP2B, PITPNM3, PLSCR1, RTP4, SCO2, SDF4, SLC2A9, SNRNP70, SPACA5, TMEM50A, TNFRSF25, TRIM14, TRIM34, WARS1, XAF1, XRCC4

Column: peerj-13-19239-s003.docx-1-SP140L
Genes (35): ADH7, AP3S1, APOL1, APOL2, B3GAT3, CHP1, DNAH17, EID2, EPSTI1, HERC5, IFI35, IFI6, IFITM3, IFNB1, IL15, IRF9, MX1, PARP12, PFDN1, PMFBP1, PSMB9, PSME1, RPLP0, RPS6KA1, SAMD9, SH2D2A, SLC6A4, ST8SIA6, TAP1, TAPBP, TDRD7, TEX29, TNFSF10, TTLL11, TYRO3

Column: peerj-13-19239-s003.docx-2-CTSA
Genes (135): ABCA1, ACKR4, ADAM8, ANXA3, APOBEC3C, ARHGAP42, ASGR1, ATP6AP2, ATP6V1B2, CALHM2, CALHM6, CAMK1G, CASS4, CATSPER1, CCL4L1, CCL8, CD163L1, CD1B, CD200, CD300E, CD300LB, CD33, CFH, CGGBP1, CISH, CLEC5A, COTL1, CREM, CRYBB1, CSF3R, CTBS, CXCL9, CXCR1, DCSTAMP, EBF3, EMILIN2, ENTHD1, EPB41L2, EPHA3, EXOC3L1, F2RL3, FBP1, FCGR2B, FCGRT, FERMT3, FOXP1, FPR3, FYN, GOLGA8H, GRINA, GSC, HAMP, HDAC7, HS3ST2, HTRA4, IFT27, IGIP, IL11RA, IL18BP, IL27RA, IL32, KCNJ5, LAIR1, LILRA5, LILRB1, LILRB5, LPAR1, LSAMP, LY86, MAP9, MMP8, MS4A4E, MS4A7, NDN, NFAM1, NFKBIE, NLGN3, NRROS, OCSTAMP, OR6K3, P2RX4, PCYOX1L, PDE4B, PHC2, PHF1, PIGK, PILRA, PLD3, PLEKHO2, PLXNC1, POU6F1, PPP3R2, PRKACB, PSAP, RBM43, RELB, RELT, RGL1, RGS1, RGS19, SACK1C, SDC3, SEMA5B, SERPINF1, SERPING1, SIGLEC15, SIRPA, SLC15A3, SLC18A2, SLC43A2, SLC52A3, SMCO4, SPI1, STAB1, STRA6, TFEC, TIPARP, TK2, TLR2, TMEM115, TMEM121B, TMEM150B, TMEM170B, TMEM236, TMEM273, TNFSF12, TNFSF12-TNFSF13, TPP1, TRIM46, TSPAN33, UNC5A, UTS2, VCAM1, WDR62, ZNF821

Column: peerj-13-19239-s003.docx-2-RP11-644F5_10
Genes (135): ABCD1, APOBEC3F, APOBR, APOC2, ARL6IP5, ARRB1, ASPHD2, B4GAT1, BEST1, C1orf162, C5orf15, C5orf58, CACNA2D2, CAMK1, CCDC62, CCDC71L, CCL3L3, CD209, CD68, CD80, CEACAM3, CERS3, CFAP20DC, CLCN6, CSF1R, CTSD, CTSH, CTSS, CYBB, CYRIA, DAAM1, DCP1B, DNAJC18, ENPP2, EPHB2, ETV1, FAM162A, FAS, FCGR1A, FCN3, FES, FGL2, FGR, FIGN, FOXP3, FRMD4A, FZD8, GABRR2, GDPD5, GLRB, GPR137, GPR84, GSAP, GUSB, HAPLN3, HDAC9, HRH4, HSD11B1, IER5L, IL10, IL18, IL3RA, INSM2, ITGAX, JADE2, KLF5, LAD1, LILRA1, LST1, LZTS1, MARCKSL1, MCEMP1, MGAT1, MNDA, MS4A4A, MSR1, MYO1F, NINJ1, NINJ2, NLRC4, NMT2, NUB1, OSCAR, PADI4, PAPSS2, PDCD1LG2, PERP, PIK3AP1, PROK2, PTGER2, PTGER4, PTPRJ, RAB8B, RAMAC, RAMP1, RANBP3L, RAP1A, S100A10, SARDH, SERPINA1, SIDT2, SIGLEC1, SIGLEC12, SIGLEC9, SLC29A3, SLC41A2, SLCO2A1, SMARCD3, SMOC2, SOD2, SPATA45, SPP1, SPPL2A, SRGN, ST3GAL5, STIMATE, TCIM, TFPI, TGM2, THEMIS2, TLN1, TMEM106A, TMEM268, TMEM72, TMSB4X, TNFSF14, TOM1L2, TRIL, UGT1A10, UHRF2, WDR81, YPEL4, ZNF165, ZNF22, ZNF438

Column: peerj-13-19239-s003.docx-2-CTD-2574D22_6
Genes (131): ABCA2, ABI3, ADGRE2, ADGRG3, ADORA3, ADPRH, ALOX5, APOE, ARG2, ARHGAP20, ARL4D, ASL, BCL2A1, BCL2L10, BST1, C1QC, C1S, CALM3, CCDC149, CCL13, CCL2, CCL3, CCR5, CD300A, CD4, CD63, CD84, CD99L2, CHST13, CLEC4G, CMKLR1, CMTM7, CREBL2, CTSO, CXCL5, CYP27A1, DNAJC5B, EID2B, ELMO1, EN2, ESRP1, ETS1, EVI2A, FAM20A, FBXO43, FCER1G, FFAR3, FMO1, FOLR2, FOXF1, FPR1, GAA, GALNT17, GBGT1, GPR141, HELB, HEXB, HNMT, HOMER2, HSD17B14, ICAM1, IL7R, ING1, IQGAP2, ITGA4, ITIH4, KLHL22, KPNA7, LAPTM5, LGR5, LILRB3, LRRC25, LRRC4C, LYSMD2, MAP3K12, MICAL1, MPP1, MTMR10, NCAM2, NCF2, NDUFAF3, NFE2L3, NPAS3, NPDC1, NSMCE3, OLFM1, PCDHB5, PDK3, PHYHIPL, PKN1, PLA2G7, PLEKHO1, RASGEF1B, RASGRP4, RASSF4, RIPOR3, RNF19B, RPL10A, RPS10, S100A11, S1PR2, SAMSN1, SCMH1, SEMA7A, SH2B3, SHKBP1, SIGLEC10, SLAMF8, SLC38A10, SLC6A12, SLCO2B1, SMG9, TCTN1, TESK1, TIPE2, TLR4, TMEM176B, TMSB15B, TNFSF11, TNFSF15, TPBGL, TRPV2, TSPAN4, TYROBP, UNC93B1, USH1G, VSIG4, VSTM1, ZBTB46, ZNF331, ZNF358

Column: peerj-13-19239-s003.docx-2-GIMAP8
Genes (133): ADGRE3, ANKRD10, APOC1, AQP9, ARHGAP18, ARID5A, ATG7, AZIN2, BAIAP2, CCDC50, CCL7, CD163, CD300LF, CD81, CDS1, CEACAM4, CHI3L1, CKLF, CMTM2, COMT, CPVL, CTLA4, CX3CL1, DGKZ, DNASE2B, DOCK4, EID3, ERAP1, ERMN, FAM124A, FAM228B, FAR2, FBXO31, FCGR2A, FCGR3A, FGF2, FTL, GATA6, GDPD2, GHDC, GLIPR2, GLRX, GRAMD1B, GSTP1, HAVCR2, HOOK1, HS3ST3B1, IL17RA, IL4I1, ITGAM, JAZF1, KCNMB1, KCTD12, KLHL29, KMO, KRT3, LCP2, LILRA6, LILRB2, LONRF3, LPL, LRRC37A3, LXN, MAFB, MAN1A1, MAP3K3, MBOAT4, MICALL2, MILR1, MMP7, MRPS10, MS4A6E, MSANTD3-TMEFF1, NAGPA, NEURL3, NFIB, NFKB2, NKX1-1, NLRP12, NR1H2, OPRL1, ORAI2, OTOA, P2RX7, PLEK, PNMA8A, PNMA8B, PNRC1, POU4F2, PRAM1, PRAME, PRDM8, RAB20, REEP6, RENBP, RIPK2, RNASE2, RNASE3, RSPO2, RTL5, S100A4, SAMHD1, SCARF1, SDS, SDSL, SIGLEC7, SLC10A6, SLC16A10, SLC2A11, SLC46A3, SLFN11, SNX2, SOX15, SPMIP4, STXBP6, SULT1C2, TAB1, TAFA1, TASL, TBXAS1, TDRD6, TICAM2, TM6SF1, TMEM140, TNFRSF1B, TPK1, TRIM61, TXNDC15, WBP1L, WIPF1, WSCD2, ZMYND15, ZNF467

Column: peerj-13-19239-s003.docx-2-GALNT9
Genes (134): ACE, ADAMTSL5, AIF1, ALOX5AP, ARL4C, ARMCX2, ARRB2, ATP6V0D2, ATP8B4, BATF3, C1QA, C1R, C1orf54, C3AR1, C5AR2, CACNA2D4, CASP5, CCL1, CCR1, CCRL2, CD14, CD300C, CD70, CD83, CHIT1, CKMT1B, CLEC4A, CLEC4E, CLEC6A, CLEC7A, CSF1, CTSL, CTSZ, CXCL16, CYP1B1, CYP4V2, CYSLTR2, DEPP1, DOK1, DPEP2, DPYSL2, DUSP4, EBPL, EMID1, EVL, FCAR, FCGR3B, FMNL1, GAS6, GNG2, GPR183, GPRC5A, HAAO, HCK, HFE, HOXC4, IGSF6, IL18R1, IL27, IMPA2, ITGB2, KBTBD11, KCND1, KCNK17, KCNMA1, KCTD17, LACC1, LCP1, LGALSL, LHFPL2, LIPA, LRFN3, LRFN5, MAN2B1, MAP3K9, MAS1, MATK, MCOLN1, MRC1, MS4A14, NALF1, NLRP3, NOD1, NPC2, NTRK1, NUCB1, OTULINL, OXER1, PAG1, PDE10A, PDE1B, PFKFB2, PHTF1, PIK3R6, PODXL, PPDPF, PRDM16, RASA4B, RASGRP3, RBMS3, RBPJ, RNASE1, RNASE6, RNF19A, RPS18, RTN1, SH3GL3, SHISA2, SIRPB1, SIRPD, SLC1A3, SLC27A4, SLC2A6, SLC39A8, SLC40A1, SLC7A7, SLC8A1, ST8SIA1, STARD9, TBC1D1, TLR1, TMX4, TNFRSF8, TPD52L1, TPST2, TSPYL5, TWF2, VASH1, VENTX, XRRA1, YPEL1, ZC3H12B, ZFYVE21, ZNF25

Column: peerj-13-19239-s003.docx-2-FCN1
Genes (133): ACP2, ACP5, ADAMDEC1, ADGRE1, ALOX12, AOAH, AP1M1, AP1M2, ARHGAP28, BBS12, BMF, C19orf12, C19orf38, C1QB, C2, C5AR1, CABP4, CADM4, CAT, CCL17, CCL18, CCL24, CCL4, CCR8, CD101, CD274, CD86, CLCN7, CLEC4D, COL22A1, CST1, CTSB, CUEDC2, CXCR4, CYTH4, DAPK1, DENND5B, DIO3, DMXL2, DOCK11, DOK2, DRAM1, ELOVL2, ENTPD1, F8, FPR2, G0S2, GFRA2, GJB5, GNB4, GOLM1, GPBAR1, GPR150, GPR34, GRK3, HDX, HIVEP3, HK3, HRH2, ID2, IFFO1, IFI30, IFNA8, IFNAR1, IL2RA, IRAK3, KLHL1, LGI2, LGMN, LILRA2, LILRB4, LITAF, LIX1L, LRRTM2, LY96, MAN2B2, MARCO, MATN1, MEGF10, MICB, MMP12, MMP9, MS4A6A, NAIP, NDFIP2, NEK6, NHLRC3, NR1H3, NRGN, NTAN1, OLR1, OR5B21, OSM, OTOP3, PALM2AKAP2, PEA15, PHACTR1, PKD2L2, PLEKHA4, PPM1F, PPP2R2B, PTGIR, RCN1, RGS10, RGS9, RNF130, SACK1G, SGTB, SH3BGRL, SH3KBP1, SIRPB2, SLC11A1, SLFN12, SMPD1, SNX10, SUCNR1, TCN2, TLR8, TMEM176A, TMEM255A, TMEM8B, TMT1B, TNFRSF9, TNFSF13B, TREM2, TRIM8, TTC38, TUSC1, USP51, ZDHHC14, ZNF618, ZNF804A, ZNF853

Column: peerj-13-19239-s003.docx-3-EIF2AK2
Genes (20): CTSC, FBXL6, GNLY, HLA-B, HLA-F, HLA-G, IFI44, IFIT2, IFIT3, ISG15, KLHDC7B, LY6E, LY6K, LYPD1, MAD2L2, OASL, STAT1, TLR3, TYMP, UBE2L6

Column: peerj-13-19239-s003.docx-3-MMP7
Genes (20): ABCD1, APOC1, AQP9, CHI3L1, FCGR2A, FOXP3, FTL, GDPD2, IL18, IL4I1, ITGAX, MARCKSL1, NINJ1, PRAME, RENBP, SERPINA1, SPP1, THEMIS2, UGT1A10, WIPF1

Column: peerj-13-19239-s003.docx-3-CCM2
Genes (20): ADH7, AIM2, APOL1, B3GAT3, CXCL10, DNAH17, EPSTI1, FJX1, HERC5, HLA-C, IFI44L, IFI6, IL32, MIIP, PAIP2B, PARP12, PSMB9, SH2D2A, TAP1, WARS1

Column: peerj-13-19239-s003.docx-3-CLEC7A
Genes (20): ADAMDEC1, APOE, ARL4D, BCL2A1, C1S, CST1, CXCL5, ETS1, FCER1G, GAA, ICAM1, IL7R, OLFM1, PKN1, PLA2G7, PLEKHO1, SLAMF8, SNX10, TRPV2, TYROBP

Column: peerj-13-19239-s003.docx-3-PLD3
Genes (19): ADAM8, BST2, COTL1, CXCL11, CXCL9, FCGR3A, FPR3, HLA-A, IFI27, IFI35, IFIT1, LAMP3, NFKBIE, NLRC5, PILRA, RELB, RSAD2, SDC3, SLC15A3

Column: peerj-13-19239-s003.docx-3-TREM2
Genes (19): ACP5, ALOX12, CD83, CTSL, CTSZ, CXCR4, DRAM1, GPRC5A, ITGB2, LCP1, LHFPL2, LY96, MMP12, MMP9, OLR1, OTOP3, SDS, SHISA2, SLC2A6
